Source: Rummagene, which extracts columns of genes from supplementary tables. Genes are given as human symbols even where the study used another organism, and not in the table's order.

Genes (2051): A4GNT, AANAT, AASS, AATF, ABCA1, ABCA12, ABCC10, ABCC2, ABCC8, ABHD11, ABLIM2, ABRA, ABT1, ACAA2, ACADSB, ACADVL, ACAN, ACE2, ACKR4, ACOT11, ACOT12, ACR, ACSF2, ACYP2, ADA, ADAD2, ADAM19, ADAM28, ADAM32, ADAM33, ADAM8, ADAMTS12, ADAMTS16, ADAMTS18, ADAMTS8, ADAMTS9, ADAT1, ADCY10, ADCY4, ADD1, ADGRB2, ADGRD1, ADGRE5, ADGRF1, ADGRF5, ADGRG3, ADIPOR2, ADNP2, ADPRHL1, ADPRM, ADRB2, ADTRP, AEBP1, AFAP1L2, AFP, AGPAT1, AGRN, AHI1, AICDA, AJAP1, AK8, AKAP1, AKAP11, AKAP12, AKAP13, AKAP3, AKAP6, AKAP9, AKNA, ALDH3A2, ALDH4A1, ALG5, ALPK3, ALX3, AMER1, AMPH, AMTN, ANGPTL1, ANGPTL4, ANGPTL8, ANK1, ANKH, ANKLE2, ANKRD11, ANKRD24, ANKRD28, ANKRD33B, ANKRD35, ANKRD6, ANTXR2, AP3B1, AP4E1, APBB1IP, APLF, APLP2, APOA5, APOB, APOC3, APOE, APOO, AR, ARHGAP20, ARHGAP24, ARHGAP25, ARHGAP28, ARHGAP35, ARHGDIG, ARHGEF11, ARHGEF12, ARHGEF16, ARHGEF2, ARID5A, ARID5B, ARL6IP6, ARMC12, ARRDC1, ARRDC5, ARSG, ART1, ART3, ASAP2, ASB16, ASS1, ASTE1, ASXL1, ATAD2, ATF7IP, ATF7IP2, ATG4B, ATIC, ATOSA, ATP13A3, ATP4B, ATP5IF1, ATP6V0A2, ATR, ATXN10, AURKAIP1, AWAT2, AXDND1, B4GALNT3, B4GALT1, BAG5, BAG6, BAIAP2L1, BAIAP3, BANK1, BATF2, BBOF1, BBOX1, BBS10, BBS9, BBX, BCAM, BCAR1, BCAS1, BCAT1, BCL2L14, BCL9L, BCLAF3, BCO1, BCO2, BCR, BDH2, BDKRB2, BDP1, BEGAIN, BFSP1, BHLHE40, BID, BIN2, BIRC3, BLM, BLTP3A, BMP15, BMP2K, BMX, BNC2, BNIP5, BOD1L1, BPI, BPIFA3, BPIFB1, BPIFC, BPTF, BRD1, BRD9, BRME1, BRS3, BRWD3, BSN, BSND, BTBD16, BTNL2, BUB1, C10orf71, C10orf90, C14orf39, C18orf54, C1RL, C1orf116, C1orf141, C1orf174, C1orf74, C21orf58, C2CD2, C2CD3, C2CD5, C2orf72, C3orf52, C3orf70, C5, C5orf34, C6, C6orf163, C9, C9orf152, C9orf43, CA14, CA8, CABIN1, CABP4, CABYR, CACNA1E, CACNA1F, CACNA1G, CACNA1I, CACNG1, CACTIN, CAD, CAGE1, CALCR, CALHM1, CALN1, CAMKK1, CAMSAP1, CAMTA2, CAND2, CAPN10, CAPN15, CARD11, CASKIN1, CASKIN2, CASP7, CASP8, CASP8AP2, CASS4, CAST, CATSPER4, CATSPERD, CAVIN3, CAVIN4, CBLB, CBLC, CBLN3, CBR4, CCDC107, CCDC110, CCDC127, CCDC14, CCDC141, CCDC15, CCDC154, CCDC157, CCDC175, CCDC178, CCDC18, CCDC183, CCDC191, CCDC38, CCDC40, CCDC59, CCDC60, CCDC68, CCDC73, CCDC86, CCDC88B, CCDC88C, CCDC90B, CCDC92, CCKAR, CCL20, CCNF, CCP110, CCPG1, CCR4, CCR7, CCR8, CCRL2, CCS, CD101, CD151, CD2, CD22, CD226, CD244, CD248, CD28, CD40, CD44, CD5, CD80, CD86, CD99L2, CDC25B, CDC42BPB, CDC42BPG, CDC42EP1, CDC6, CDCA3, CDCA5, CDCA7L, CDCP1, CDH12, CDH16, CDH17, CDHR2, CDHR3, CDHR4, CDK5RAP2, CDKL3, CDRT4, CEBPZ, CELA1, CENPC, CENPE, CEP128, CEP131, CEP135, CEP250, CEP350, CEP44, CEP57L1, CEP63, CEP70, CEP78, CEP85, CEP85L, CEP89, CES5A, CFAP100, CFAP161, CFAP251, CFAP43, CFAP53, CFAP65, CFDP1, CFI, CFLAR, CFTR, CGN, CHAF1A, CHAF1B, CHD1, CHD1L, CHD6, CHGA, CHGB, CHID1, CHRNA2, CHRNA4, CHRND, CHRNG, CIART, CIC, CIITA, CIMIP2A, CLCA1, CLCN1, CLDN20, CLEC1B, CLEC3B, CLEC4D, CLEC4F, CLEC7A, CLGN, CLIP1, CLMN, CLPB, CLPP, CLSTN1, CLSTN2, CLVS1, CMA1, CMBL, CNBD2, CNDP1, CNDP2, CNMD, CNNM4, CNOT12, CNTLN, COBL, COBLL1, COG3, COG4, COG5, COIL, COL12A1, COL16A1, COL17A1, COL18A1, COL20A1, COL22A1, COL23A1, COL27A1, COL3A1, COL4A4, COL6A6, COL9A1, COMMD10, COPRS, COX7A2L, CPA1, CPA5, CPA6, CPAP, CPB1, CPED1, CPM, CPPED1, CPVL, CPZ, CRACDL, CRACR2A, CRACR2B, CREB3, CREB3L3, CREBZF, CROCC, CRTAC1, CRYBB1, CRYBG1, CSF1R, CSF3R, CSMD2, CTBP2, CTF1, CTHRC1, CTNS, CTRC, CTSW, CUBN, CUTA, CWF19L2, CX3CL1, CXCR3, CYB5R1, CYP1A1, CYP1B1, CYP20A1, CYTL1, DAAM2, DAB2, DAXX, DCHS2, DCLRE1B, DCPH1, DCST1, DCSTAMP, DDHD1, DDIAS, DDX10, DDX21, DDX4, DDX49, DDX54, DDX55, DDX60, DELE1, DENND1C, DENND3, DERL3, DGKG, DGKQ, DHRS1, DHRS7B, DHRS9, DHX34, DIPK2B, DIS3, DIS3L2, DISP2, DLEC1, DLGAP4, DLGAP5, DLL1, DMBT1, DMKN, DMP1, DMRT2, DNA2, DNAAF8, DNAAF9, DNAI2, DNAJB9, DNAJC2, DNAJC5B, DNASE1L3, DNMBP, DNTT, DNTTIP2, DOCK8, DOK1, DOP1A, DOP1B, DPP10, DPP4, DPP7, DPP9, DPYS, DRC1, DRC11, DRC2, DRC3, DRC4, DRD1, DSC2, DSC3, DSCAM, DSG2, DSG3, DSP, DTHD1, DTX4, DUOX2, DUSP12, DXO, DYDC1, DYNC2I1, EBNA1BP2, ECM1, ECSIT, EDN2, EFCAB12, EFCAB5, EFCAB6, EFCAB7, EFHC1, EFNA1, EFNB3, EFR3A, EGFLAM, EHMT1, EIF2A, EIF2AK3, EIF2AK4, EIF4G3, ELANE, ELF4, ELK1, ELL3, ELMO3, ELMOD3, ELN, EMB, EMC1, EMC10, EMCN, EML3, ENDOG, ENDOV, ENG, ENTHD1, ENTPD2, ENTR1, ENTREP1, EPAS1, EPB42, EPG5, EPHA5, EPHB3, EPHX2, EPN1, EPO, EPS8L3, ERAP1, ERBIN, ERCC6L, ERGIC2, ERI2, ERICH1, ERICH3, ERICH6, ERMN, ESCO1, ESCO2, ESF1, ESYT2, ESYT3, ETAA1, ETV2, ETV4, EVC, EVI5, EVPL, EXOC4, EXOC8, EXTL1, F10, F11R, F2, F2R, F2RL1, F2RL2, F2RL3, F8, FAAH, FADS6, FAM107B, FAM114A1, FAM124A, FAM135A, FAM13A, FAM151A, FAM161A, FAM171A1, FAM180A, FAM184B, FAM193A, FAM20B, FAM20C, FAM216B, FAM227A, FAM227B, FAM43A, FAM78A, FAN1, FANCD2, FANK1, FASN, FAT4, FBH1, FBLIM1, FBXO24, FBXO34, FBXO36, FBXO47, FBXO5, FCER1A, FCMR, FCRL1, FCRLA, FCRLB, FDXR, FER1L6, FERMT3, FETUB, FFAR2, FGA, FGD2, FGD3, FGD5, FGGY, FGL2, FH, FHIP1B, FHL5, FHOD1, FIBCD1, FKBP15, FLT1, FLVCR2, FMN2, FN3K, FNBP1, FNDC1, FNDC4, FNDC7, FNDC8, FNIP1, FOXI1, FOXI3, FOXN4, FOXP4, FRAS1, FREM2, FRK, FRMPD4, FRY, FRYL, FSAF1, FSCN3, FSD2, FSIP1, FSTL4, FUBP3, FUT8, FYB1, FYCO1, FYRD1, FZD3, G3BP2, GAA, GAB3, GABRA4, GABRE, GAK, GALNT15, GALNT5, GANC, GAPDHS, GAREM2, GARIN2, GARNL3, GAS2L2, GATAD2A, GBGT1, GCC2, GCN1, GDF3, GDF5, GDPD5, GEMIN4, GEMIN5, GGH, GHR, GHSR, GIN1, GIT2, GLB1L2, GLCE, GLI2, GLIPR1, GLMP, GLP1R, GLT8D1, GMCL1, GNL3, GOLGA1, GOLGA3, GOLGA5, GOLGB1, GORASP1, GOT1, GP2, GPA33, GPC4, GPD2, GPKOW, GPR107, GPR119, GPR151, GPR155, GPR156, GPR180, GPR31, GPR39, GPR50, GPR55, GPR63, GPR65, GPRASP3, GPRC5C, GPRIN2, GPRIN3, GPX7, GRAMD2B, GRAP2, GRHPR, GRIN2A, GRIN2C, GRK6, GRSF1, GRWD1, GSDMD, GSTO2, GSX2, GTF3A, GTPBP8, GTSE1, GUCY2C, GUCY2D, GUSB, GYS1, GZMA, H6PD, HAO2, HAPLN4, HASPIN, HAUS5, HAUS8, HAVCR2, HCCS, HCFC1R1, HCK, HDAC6, HDC, HDX, HECW1, HECW2, HEG1, HELB, HELQ, HES7, HFM1, HGD, HIGD1B, HINFP, HIPK4, HIVEP2, HJURP, HK3, HMGB4, HMGCR, HMGXB3, HNRNPAB, HORMAD2, HOXD1, HOXD12, HPS4, HPS5, HR, HRC, HROB, HSD17B7, HSF2BP, HSH2D, HSPG2, HTR2B, HTR5A, HTR6, HTR7, HTT, HYAL4, IARS1, IBA57, ICA1, ICE1, ICE2, IDO2, IER2, IFNLR1, IFT27, IFT46, IFT54, IFTAP, IGF2, IGF2R, IGFALS, IGFBP2, IGHMBP2, IGSF1, IGSF10, IGSF23, IGSF3, IGSF8, IGSF9, IHO1, IKBIP, IL10, IL10RA, IL12RB1, IL13RA1, IL17RC, IL1A, IL1B, IL1R1, IL1RN, IL20RA, IL21R, IL22RA1, IL22RA2, IL2RA, IL2RB, IL33R, IL36RN, IL4I1, IL5RA, IMMT, IMPG1, INCA1, INHBE, INPP4A, INPP5D, INPP5E, INSYN2A, INSYN2B, INTS1, IQCN, IQGAP3, IQSEC3, IQUB, IRAK2, IRAK3, IRF9, IRX4, ISM2, ITFG2, ITGA2B, ITGA3, ITGA5, ITGA7, ITGB3BP, ITGB6, ITIH2, ITIH4, ITIH5, ITPKB, ITPKC, ITSN2, IWS1, IYD, IZUMO1, IZUMO1R, JADE3, JAK2, JHY, KANK1, KANK4, KANSL3, KATNIP, KCNH8, KCNJ3, KCNMB1, KCNN1, KCNV2, KDM4C, KIAA0319L, KIAA0408, KIAA0513, KIAA0586, KIAA0753, KIAA1210, KIAA1328, KIAA1549, KIAA1614, KIAA1671, KIAA1755, KIAA1958, KIF15, KIF16B, KIF17, KIF18A, KIF19, KIF20A, KIF20B, KIF24, KIF27, KIN, KIZ, KL, KLC2, KLC3, KLF1, KLF17, KLF4, KLHDC7A, KLHL12, KLHL30, KLHL41, KLK5, KMO, KMT2C, KMT5B, KNDC1, KNL1, KPNA7, KRI1, KRT17, KRT4, KRT78, KRT80, KRTCAP3, KSR1, KY, L2HGDH, LAG3, LALBA, LAMA1, LAMA2, LAMB3, LAMC2, LAMC3, LARGE2, LAT, LATS2, LBP, LBR, LCA5, LCMT1, LCP2, LCT, LETM2, LGALS3, LGALS3BP, LGMN, LGR5, LIG1, LIG3, LIG4, LIMA1, LINS1, LIPG, LIPH, LMNA, LMOD3, LMTK2, LNX2, LONRF3, LPCAT1, LPIN1, LRCOL1, LRGUK, LRIF1, LRIG3, LRIT1, LRIT2, LRP10, LRP11, LRP8, LRPAP1, LRR1, LRRC14B, LRRC17, LRRC3C, LRRC43, LRRC63, LRRC66, LRRC74A, LRRC8E, LRRCC1, LRRIQ3, LRRIQ4, LRRK1, LRRN4, LRWD1, LSG1, LSS, LTBP2, LTBR, LTN1, LTO1, LUM, LUZP1, LY6G6C, LYPLAL1, LYSMD3, LYST, LYZL4, MAJIN, MAK, MAMDC2, MAML3, MAMLD1, MAN1C1, MANEA, MANSC1, MAP1A, MAP6, MAP7D3, MARCHF10, MARCHF8, MARCO, MAST4, MASTL, MATK, MATN2, MATN4, MAVS, MCM2, MCM3AP, MCM4, MCM9, MCTP2, MDC1, MDFI, MDFIC, MDH1B, MED12, MEFV, MEIS3, MEOX1, MEP1B, MERTK, METTL25, MFGE8, MFSD6, MGA, MGME1, MIA3, MICAL1, MICU3, MIEF2, MIMS2, MINDY2, MIPOL1, MKI67, MLPH, MLXIP, MMP11, MMP19, MMP25, MMP27, MMRN1, MMRN2, MNMIP1, MOCOS, MOGS, MOSPD1, MOSPD2, MOV10L1, MPHOSPH9, MPI, MPIG6B, MRI1, MRNIP, MRO, MROH2B, MRPL10, MRPL32, MRPS18B, MRPS26, MRPS35, MRTFB, MS4A1, MS4A2, MSC, MTBP, MTERF3, MTHFD1L, MTHFR, MTMR10, MTRR, MTSS2, MTUS2, MUC13, MUC15, MUC20, MUL1, MYBBP1A, MYBPC1, MYBPC2, MYCBPAP, MYLK2, MYLK3, MYMK, MYO18B, MYO1H, MYO9A, MYOM2, MYT1, MYT1L, NADSYN1, NANOS2, NBAS, NCF1, NCKAP5, NCOA4, NCR1, NDUFA10, NDUFS5, NDUFV3, NECTIN2, NEIL2, NEIL3, NEK4, NES, NETO1, NEXMIF, NFATC2IP, NFE2L3, NFX1, NID1, NIN, NKD1, NKPD1, NKX3-1, NLRC3, NLRC5, NLRP3, NMRK1, NMS, NMUR2, NOC2L, NOC3L, NOD1, NOD2, NODAL, NOM1, NOP2, NOS3, NOSTRIN, NOTCH4, NOX3, NOXO1, NPAT, NPHP1, NPPA, NQO2, NR4A1, NRDE2, NRK, NSMAF, NT5E, NTSR1, NUDT13, NUDT5, NUDT7, NUFIP1, NUMA1, NUMB, NUP188, NUP210, NUP210L, NUSAP1, NUTM1, OASL, OBSL1, OCA2, OCEL1, ODAD1, OFD1, OGFR, OIP5, OLFM4, OLFML2B, OMA1, OOEP, OSBPL3, OSCP1, OSGIN1, OTOP1, OTUB2, P2RY14, P3H3, PACRGL, PACS2, PADI2, PAK1IP1, PALB2, PAM, PAMR1, PAPLN, PAPOLG, PAQR5, PARK7, PARN, PARP12, PARP14, PARP2, PARP9, PASK, PATE2, PATJ, PAXX, PCARE, PCCA, PCED1A, PCK1, PCOLCE2, PCSK1N, PCSK2, PCSK4, PCSK7, PDCD1, PDCD11, PDCD1LG2, PDE1A, PDE9A, PDILT, PDP2, PDZD2, PEAK1, PEAR1, PEBP4, PEG3, PENK, PER3, PERM1, PGBD5, PGR, PHF20L1, PHF24, PHF3, PHLDB1, PHRF1, PHTF1, PHTF2, PI4KA, PIGG, PIGQ, PIGR, PIH1D1, PIK3AP1, PIK3C2A, PIK3C2G, PIK3IP1, PIK3R5, PIP5K1C, PIP5KL1, PITPNM1, PITPNM2, PITX3, PIWIL2, PIWIL4, PKD2L2, PKHD1, PKHD1L1, PKMYT1, PKN2, PKP2, PLA1A, PLA2G2D, PLA2G4D, PLA2G4E, PLA2G4F, PLA2R1, PLAC8L1, PLAUR, PLB1, PLBD1, PLBD2, PLCB2, PLCB3, PLCE1, PLCG2, PLCH1, PLCZ1, PLEKHG1, PLEKHG2, PLEKHG4, PLEKHG5, PLEKHG6, PLEKHM3, PLEKHS1, PLIN2, PLK4, PLOD1, PLPP5, PLSCR4, PLTP, PLXDC2, PLXNB2, PMEL, PML, PMS1, PNKP, PNN, PODN, POLE, POLG2, POLH, POLK, POLN, POLR1A, POLR3D, POMT1, POP1, POPDC1, POR, POU2AF2, PPA1, PPID, PPIL6, PPIP5K1, PPL, PPP1R13L, PPP1R16A, PPP1R26, PPP1R3A, PPP1R9A, PPP6R2, PPP6R3, PPRC1, PPY, PRDM14, PRDM16, PRIMPOL, PRMT7, PRMT9, PRNP, PROCA1, PROKR1, PROM1, PROM2, PROP1, PROSER2, PRR11, PRR12, PRR14, PRR14L, PRR19, PRRC2A, PRRC2B, PRSS23, PRSS27, PRSS38, PRSS54, PRSS55, PRSS8, PRUNE2, PSTPIP2, PTGDR, PTGFRN, PTGIS, PTGR3, PTGS2, PTH2R, PTK7, PTPN11, PTPN13, PTPN21, PTPN23, PTPRB, PTPRC, PTPRE, PTPRG, PTPRN2, PTPRZ1, PUS10, PUS7L, PWWP3B, PXMP2, PXMP4, PYGL, PYGM, QRICH2, RAB11FIP3, RAB11FIP4, RAB9A, RABEP2, RABL6, RAD17, RAD18, RAD54L, RADX, RAG1, RALGPS2, RANBP2, RANGAP1, RAPGEF1, RAPGEF5, RARRES2, RARS2, RASGEF1C, RASSF7, RBBP8, RBCK1, RBFA, RBFOX3, RBM33, RBM41, RBM44, RBP2, RC3H1, RCC1L, RD3, RDH14, RDH5, REL, RESF1, RETREG1, REV1, REV3L, REX1BD, REXO1, RFC1, RFTN2, RFWD3, RFX6, RGR, RGS11, RGS20, RGS21, RGS22, RGS9, RHBDD1, RHOBTB1, RHOBTB2, RIF1, RILP, RIMBP2, RIMKLA, RIN3, RIOX2, RIPK2, RIPK4, RIPOR1, RITA1, RLBP1, RMDN1, RNASE10, RNF115, RNF144A, RNF168, RNF17, RNF186, RNF212B, RNF6, RNFT1, ROBO4, ROGDI, ROS1, RP1L1, RPA2, RPGR, RPGRIP1L, RRBP1, RRM2B, RRP12, RRP15, RRP1B, RRP8, RS1, RSPH6A, RTF2, RTKN2, RTL9, RTN2, RTN3, RTP4, RTTN, RUBCN, RUBCNL, RUFY4, RWDD2B, RXFP2, S100A14, S1PR4, SAAL1, SAC3D1, SACK1A, SACK1B, SACK1C, SACK1E, SACK1G, SAG, SAMD11, SAMD7, SARAF, SART3, SAXO4, SAXO5, SBF1, SCAF11, SCAP, SCAPER, SCEL, SCN10A, SCNN1B, SCNN1G, SCUBE2, SDC1, SDE2, SDF2L1, SDF4, SDHAF4, SDK1, SDK2, SEBOX, SEC14L3, SEC16A, SEC16B, SEC31B, SELE, SELP, SEMA3G, SEMA4B, SEMA4F, SEMA7A, SENP6, SEPSECS, SEPTIN10, SEPTIN4, SERAC1, SERINC2, SERPINA5, SERPINB10, SERPING1, SERPINI2, SETD1B, SETD2, SETD3, SETX, SF3B2, SFTPB, SFXN1, SGSM2, SH3TC1, SH3TC2, SHBG, SHLD1, SHOC1, SHPRH, SHROOM2, SHROOM3, SHROOM4, SIGLEC1, SIGLEC15, SIK2, SIMC1, SIPA1L2, SIRAL1, SIT1, SKAP1, SLAMF6, SLAMF8, SLC10A2, SLC11A2, SLC12A8, SLC13A2, SLC13A3, SLC14A1, SLC15A1, SLC16A10, SLC16A3, SLC16A4, SLC16A6, SLC16A9, SLC18A1, SLC19A1, SLC22A14, SLC22A16, SLC24A1, SLC25A24, SLC25A33, SLC26A7, SLC27A3, SLC27A6, SLC28A1, SLC2A2, SLC2A6, SLC34A1, SLC35D1, SLC35H1, SLC37A1, SLC38A12, SLC39A12, SLC39A14, SLC3A1, SLC43A1, SLC45A1, SLC45A4, SLC4A1, SLC5A5, SLC5A8, SLC6A12, SLC6A14, SLC6A19, SLC7A11, SLC7A6, SLC8B1, SLC9A3, SLC9B1, SLC9C1, SLCO2A1, SLIT1, SLIT3, SLX4, SMARCAL1, SMARCD2, SMC1B, SMO, SMPD2, SMTNL1, SMYD3, SNAI3, SNAP23, SNAPC4, SNX16, SNX19, SNX20, SORL1, SOWAHB, SP1, SPACA1, SPACA3, SPAG17, SPAG4, SPAG5, SPAG8, SPARCL1, SPATA19, SPATA21, SPATA31G1, SPATA46, SPATA7, SPATC1, SPG11, SPHKAP, SPICE1, SPINT1, SPNS3, SPP1, SPPL2A, SPR, SPRTN, SPRYD4, SPTA1, SPZ1, SRBD1, SRGN, SRP72, SRRD, SSH2, SSPN, SSR2, SSUH2, ST3GAL1, ST6GALNAC2, ST6GALNAC4, ST6GALNAC6, STAB2, STAP2, STARD13, STARD8, STEAP2, STEAP3, STIL, STIM2, STING1, STK33, STK36, STKLD1, STN1, STOX1, STRN, STRN3, STX8, STXBP2, STXBP5, STYXL1, SUCLG2, SUGP2, SULF2, SULT1B1, SURF2, SYCP1, SYCP2, SYCP2L, SYDE2, SYNE3, SYNJ2, SYNM, SYNPO2, SYT12, SYT13, SYTL1, SYTL3, SZT2, TACC3, TACO1, TAF3, TAF5L, TANC1, TANGO2, TAP1, TARBP1, TARBP2, TASP1, TBATA, TBC1D22A, TBC1D25, TBC1D31, TBC1D32, TBC1D9B, TBL3, TBX19, TBX4, TBX6, TBXT, TCF23, TCF3, TCHP, TCIM, TCN2, TCTN1, TCTN3, TDP2, TDRD12, TDRD6, TDRKH, TECR, TEDC1, TEKT5, TENT5C, TERB2, TERF1, TESPA1, TET1, TEX11, TEX14, TEX28, TEX35, TEX36, TEX9, TFAM, TFF2, TFF3, TFPI2, TG, TGM3, THEM5, THEMIS2, THOC5, THSD1, THTPA, TIAM1, TIAM2, TICRR, TIGIT, TIMD4, TINAG, TJP2, TJP3, TKFC, TLCD1, TLDC2, TLR1, TLR2, TLR7, TLR8, TM4SF4, TM4SF5, TMBIM1, TMC4, TMC5, TMCO4, TMEM108, TMEM117, TMEM131, TMEM154, TMEM156, TMEM168, TMEM174, TMEM177, TMEM190, TMEM201, TMEM202, TMEM212, TMEM247, TMEM38B, TMEM45B, TMEM51, TMEM62, TMEM72, TMEM87B, TMF1, TMIGD1, TMPRSS15, TMSB10, TMTC1, TNFRSF11B, TNFRSF8, TNFRSF9, TNFSF12-TNFSF13, TNFSF14, TNFSF8, TNN, TNP1, TNR, TNRC18, TNS3, TNS4, TOM1L1, TONSL, TOP2A, TOPBP1, TOR1AIP2, TP53BP1, TP53BP2, TRABD, TRAF3IP2, TRANK1, TRAPPC11, TRAPPC12, TRAPPC9, TRAT1, TREML2, TRIM25, TRIM58, TRIM65, TRIM66, TRIM67, TRIM69, TRMT1, TRMT13, TRMT44, TROAP, TRPC3, TRPC4AP, TRPM4, TRPM6, TSC2, TSC22D1, TSEN15, TSGA10IP, TSHZ1, TSNAXIP1, TSPOAP1, TSTD2, TTC14, TTC21A, TTC22, TTC3, TTC7A, TTF2, TTI1, TTLL1, TTLL12, TUBGCP6, TULP1, TULP3, TUT7, TWSG1, TXLNB, TXNDC2, TYK2, UBAC1, UBAP2, UBASH3A, UBE2T, UBE3A, UBE4B, UBTF, UBXN10, UBXN11, UCHL1, ULK2, UNC79, UNC93B1, UPRT, URB1, USF3, USHBP1, USP1, USP10, USP20, USP30, USP35, USP36, USP37, USP42, USP45, USPL1, UTP20, UTP3, UVSSA, VARS1, VASN, VCAN, VIP, VPREB3, VPS35L, VPS37C, VPS8, VRK2, VSIG1, VSIG10L, VSIG8, VSTM4, VWA5B2, VWA7, VWCE, VWF, WAPL, WARS1, WARS2, WBP4, WDCP, WDFY4, WDR54, WDR5B, WDR7, WDR72, WDR73, WDR90, WDR97, WDSUB1, WHAMM, WIPF1, WNK2, WNK4, WNT10A, WRAP53, WRN, WWC2, WWP2, XPC, XRCC2, XRCC3, XRN1, XRRA1, XYLB, YBEY, YEATS2, YIPF2, YJU2, YTHDF1, YTHDF3, ZBBX, ZBED4, ZBED8, ZBTB17, ZBTB22, ZBTB4, ZC2HC1C, ZC3H12B, ZC3H14, ZC3H3, ZC3H4, ZC3H6, ZC3HAV1, ZCWPW1, ZDHHC1, ZFAND4, ZFP30, ZFP64, ZFYVE28, ZGPAT, ZHX2, ZMYND15, ZNF106, ZNF182, ZNF185, ZNF235, ZNF236, ZNF276, ZNF292, ZNF317, ZNF318, ZNF366, ZNF407, ZNF446, ZNF451, ZNF454, ZNF483, ZNF512B, ZNF516, ZNF518A, ZNF526, ZNF541, ZNF622, ZNF629, ZNF644, ZNF646, ZNF667, ZNF7, ZNF750, ZNF804A, ZNF804B, ZNF831, ZNF839, ZNFX1, ZNRF3, ZP2, ZRANB3, ZSCAN10, ZSWIM3, ZWINT
Column: mmc10.xlsx-Table_S9-Unnamed_4

Genes (1253): A2M, A4GNT, ABCA1, ABCA5, ABCF1, ABCG8, ABRA, ACAD9, ACADL, ACBD4, ACKR3, ACOT11, ACOT8, ACOX1, ACP1, ACP6, ACR, ACSF3, ACSS2, ACTL7A, ACYP2, ADAD2, ADAM9, ADAMTS4, ADCY10, ADCY5, ADCY6, ADCY9, ADD3, ADGRF1, ADGRG2, ADIPOR2, ADNP, ADNP2, ADRB2, ADSS2, AFAP1L2, AGBL2, AGMO, AGPAT1, AHSA1, AKAP12, AKAP13, AKAP9, ALG3, ALKBH7, ALPK1, ALPK3, AMER1, ANAPC5, ANKEF1, ANKLE2, ANKMY2, ANKRD11, ANKRD27, ANKRD33B, ANKRD53, ANO6, AP3B2, APBB2, APLF, APLP2, APOB, AR, ARHGAP20, ARHGAP21, ARHGAP27, ARHGAP31, ARHGAP44, ARHGDIB, ARHGEF10, ARHGEF11, ARHGEF16, ARHGEF17, ARHGEF26, ARL4D, ART1, ASAP2, ASB14, ASB9, ASPSCR1, ATAD2, ATAD5, ATF5, ATF7IP, ATG4B, ATL3, ATP10B, ATP12A, ATP13A3, ATP13A4, ATP1B4, ATP2A3, ATP6AP1, AWAT2, AXDND1, B4GALT1, BAIAP3, BANK1, BBOF1, BBS2, BBS4, BCAM, BCAN, BCAP29, BCKDHB, BCORL1, BDP1, BFSP1, BICD2, BID, BIRC2, BLNK, BLOC1S6, BMP15, BMS1, BNC2, BNIP5, BRD1, BRDT, BRME1, BRPF3, BTBD16, BTN1A1, BTNL9, BUD13, C10orf67, C10orf71, C10orf90, C11orf42, C16orf46, C16orf90, C1D, C1QB, C1QL1, C1orf116, C1orf198, C1orf52, C20orf96, C2orf69, C4orf50, C5, C5orf15, C6orf163, C6orf58, C9orf43, CA2, CA7, CABIN1, CABP2, CABYR, CACNA1G, CAD, CAGE1, CALCR, CALR3, CAMSAP1, CAMTA2, CAPN10, CAPRIN2, CARMIL3, CARS2, CASP6, CASP8AP2, CASS4, CASZ1, CBR3, CBY2, CCDC110, CCDC122, CCDC125, CCDC14, CCDC141, CCDC146, CCDC152, CCDC154, CCDC174, CCDC175, CCDC178, CCDC18, CCDC34, CCDC40, CCDC42, CCDC66, CCDC71, CCDC78, CCDC80, CCDC81, CCDC86, CCDC89, CCKBR, CCL22, CCND1, CCNT1, CCR4, CCR5, CD109, CD164, CD38, CD44, CD48, CDC42BPB, CDC42BPG, CDC42EP1, CDCA5, CDH17, CDHR2, CDHR3, CDK18, CDK5RAP3, CDKL3, CDR2L, CDT1, CENPA, CENPE, CEP120, CEP135, CEP20, CEP250, CEP44, CEP68, CFAP157, CFAP43, CFAP44, CFAP58, CFAP65, CFLAR, CFP, CHGA, CHM, CHRNA2, CIAO3, CIMAP1A, CIMAP2, CIZ1, CKAP2L, CLDN16, CLDN20, CLEC11A, CLEC1B, CLEC4D, CLGN, CLIP1, CLMN, CLPTM1L, CLSTN3, CNBD2, CNOT12, CNTLN, COBLL1, COL17A1, COL19A1, COL1A2, COL20A1, COL24A1, COL27A1, COL3A1, COL4A1, COL4A2, COL4A4, COL7A1, COL9A1, COQ8A, CPAP, CPB2, CPLX4, CPM, CPPED1, CPT1B, CPZ, CRAMP1, CROCC, CRYBG1, CRYBG3, CSGALNACT1, CSMD2, CSPG5, CTBP2, CTDP1, CTH, CTNS, CTPS1, CTSS, CUBN, CUEDC1, CUL9, DAXX, DBT, DCHS1, DCLRE1B, DCLRE1C, DCST1, DDOST, DDX1, DDX10, DDX20, DDX21, DDX4, DDX60, DENND1C, DENND4A, DENND4B, DGKQ, DHX30, DHX36, DHX37, DICER1, DIDO1, DIS3, DLEC1, DMBT1, DMXL1, DNAI1, DNAJC1, DNAJC30, DNASE1, DNASE1L1, DNMT1, DNPEP, DNTTIP2, DOCK10, DOCK2, DOP1A, DPP3, DPP6, DPP9, DPY19L1, DRC1, DRC11, DRC2, DRC3, DRC5, DRC7, DRC9, DRGX, DSC2, DSC3, DSG2, DSP, DTHD1, DUOX2, DUSP8, DYRK2, DZANK1, DZIP1, E4F1, ECE1, ECHDC3, ECM1, ECM2, ECRG4, EFCAB6, EFHB, EFNA1, EFR3A, EFS, EGFL8, EGFR, EIF3I, EIF4EBP1, EIF5B, EMD, ENGASE, ENPP3, ENTHD1, ENTPD3, EPHA1, EPHA8, EPS15, EPS8L3, ERAP1, ERCC6, ERCC6L, ERCC6L2, ERICH3, ESCO2, ESR2, EVC2, EVPL, EXO1, EXTL1, F10, F8, FAAH, FAAP100, FAH, FAM120B, FAM163A, FAM184A, FAM184B, FAM194C, FAM20B, FAM227A, FAM234B, FAN1, FANCD2, FANCM, FANK1, FASN, FASTKD4, FAT4, FAXDC2, FBF1, FBN2, FBXO24, FBXO47, FECH, FGB, FGL1, FGR, FLACC1, FLT1, FLT3LG, FLVCR1, FMN2, FNDC1, FNIP1, FOCAD, FOXH1, FRAS1, FREM2, FRK, FRMPD4, FSCN3, FSHR, FUCA1, FYB1, FYCO1, GABRA6, GAPDHS, GAR1, GAREM2, GARIN3, GARNL3, GARRE1, GARS1, GASK1A, GASK1B, GBGT1, GCAT, GCC2, GCDH, GCM2, GEMIN5, GEN1, GGA3, GHR, GHRHR, GJA5, GKN2, GLB1, GLB1L, GLB1L2, GLE1, GLIPR1, GLO1, GNAS, GNL1, GNL3, GOLGA4, GOLGB1, GOLM1, GPAT2, GPATCH1, GPATCH4, GPHB5, GPR171, GPR39, GPR50, GPRASP2, GPRASP3, GPRC5D, GPX5, GRID2, GRK1, GTF3A, GUCY2C, GUCY2D, GUSB, H1-8, HAL, HAPLN3, HAUS3, HECTD4, HECW1, HECW2, HELB, HELZ, HERPUD2, HFE, HFM1, HGS, HGSNAT, HIPK2, HIPK4, HJURP, HKDC1, HLTF, HMCES, HNRNPDL, HNRNPM, HORMAD1, HPS3, HPS4, HRC, HSD11B2, HSDL2, HSH2D, HSPG2, HTT, IBSP, ICE1, IFNGR1, IFNK, IFNLR1, IFT25, IFT46, IGDCC3, IGF2R, IL10RA, IL17RA, IL17RC, IL19, IL1A, IL1B, IL20RA, IL22RA1, IL4I1, IL6R, IMPG1, INPP5F, INPP5J, INSYN2B, INTS1, INTS8, INTU, IQCF1, IQCN, IQGAP1, IQSEC3, IRAK4, IRF2BP1, ISM2, ITGA11, ITGA2, ITGA3, ITPKC, ITPR2, IWS1, JAKMIP3, JMY, JPH3, KANSL1L, KARS1, KATNIP, KCNA10, KCNA6, KCNK6, KCNQ3, KCNRG, KCNV2, KCTD19, KDM1B, KDM4C, KIAA0408, KIAA0513, KIAA0586, KIAA1549, KIAA1614, KIF1C, KIF24, KIZ, KLC3, KLF17, KLF4, KLHDC8B, KLHL24, KLHL31, KMT2C, KMT2E, KNL1, KPNA7, KRI1, KRT14, KRT19, KRT36, KRT4, KRT78, KRT80, KRT84, LAMA4, LAMC2, LARP1B, LCMT2, LCT, LENG9, LEPR, LGALS3BP, LIG4, LINGO1, LIPT1, LLGL1, LMO7, LMTK2, LNPEP, LNX2, LPAR6, LPIN1, LPIN3, LPO, LRFN1, LRIG3, LRP3, LRRC25, LRRC63, LRRC66, LRRC72, LRRC8E, LRRK1, LRRK2, LUZP2, LYAR, LYPD3, LYPD4, LYST, LYZL4, MAGI3, MAGIX, MAK, MAK16, MAMDC4, MAN2C1, MANEA, MANSC4, MAP1A, MAP7D3, MAPK13, MARCHF4, MARCHF8, MAST4, MB, MBD4, MBOAT2, MCM9, MCOLN3, MCPH1, MDM4, MECOM, MED13, MEFV, MEGF6, MEI1, MEIOC, MEP1A, MEP1B, METTL21C, MGAT5B, MICALL1, MICU2, MIDEAS, MIDN, MIIP, MIPOL1, MIS18BP1, MKI67, MLPH, MLXIP, MLXIPL, MMS22L, MNMIP1, MOCOS, MON1B, MORC3, MORN1, MPDZ, MPHOSPH9, MPO, MPP3, MREG, MRNIP, MROH2B, MRPL32, MRPS30, MRPS35, MSH6, MST1, MST1R, MTCL1, MTHFR, MTMR4, MYB, MYBL2, MYBPC2, MYH3, MYLK3, MYO18B, MYO1H, MYO9A, MYOCD, MYOM1, MYOZ1, MYPN, MYRF, MYT1L, NAA30, NARF, NBAS, NCF1, NCF2, NCOR1, NCR1, NDUFA6, NEDD9, NEK8, NES, NFIL3, NHERF4, NHSL1, NKPD1, NME8, NMRK1, NMUR1, NNMT, NOC2L, NOL9, NOM1, NOP14, NOTCH3, NOX3, NPFFR2, NPR1, NQO2, NRCAM, NRDE2, NRK, NSD2, NSMCE1, NSUN3, NT5E, NTN5, NUFIP1, NUGGC, NUP107, NUP160, NUP210L, NUTM1, NVL, OCLN, ODR4, OFD1, OGFOD1, OIP5, OMA1, OPLAH, OSBPL11, OSBPL7, OSGIN1, OSMR, OTUD4, OTULINL, P2RY14, P3H1, PADI1, PADI2, PADI6, PAFAH2, PALB2, PALM3, PANK4, PAPLN, PASK, PAX8, PCDH19, PCED1B, PCM1, PCNX4, PCOLCE, PCP4L1, PCSK4, PDCD11, PDHX, PDIA2, PDZD2, PDZD9, PEAK1, PEG3, PELP1, PER1, PER3, PEX1, PEX10, PEX13, PFKM, PFN4, PGLYRP2, PHF3, PHRF1, PI4KA, PIBF1, PIDD1, PIGG, PIGO, PIGV, PIGW, PIK3C2A, PIP5K1A, PITRM1, PIWIL4, PKHD1, PKHD1L1, PLA1A, PLA2G2C, PLA2G4E, PLBD1, PLCB3, PLCB4, PLCE1, PLD3, PLD6, PLEKHG1, PLEKHG4, PLEKHG6, PLK1, PML, PMM2, PMP2, PNPLA3, PNPLA6, POC1B, PODN, PODXL2, POLD2, POLE, POLR1A, POLR1G, POLR3H, POR, POSTN, POU2F1, POU2F3, PPFIA3, PPFIA4, PPM1E, PPM1G, PPP1R15B, PPRC1, PRDM14, PRKCSH, PRKD1, PRKG2, PRNP, PRPH, PRRG4, PRRT3, PRUNE2, PSMB1, PSMB11, PSMG2, PTGER4, PTGES2, PTK2B, PTPN12, PTPRJ, PTPRZ1, PTRH2, PUS7L, PXMP4, PYROXD1, QRICH2, QRSL1, QSOX1, RAB17, RAD17, RAD18, RAD51AP1, RAD51D, RAG1, RALGPS2, RBBP8NL, RBFA, RBM28, RBM44, RBMX2, RCC1L, RCHY1, RCSD1, REC8, RECQL5, REM1, RESF1, REV1, REV3L, REXO1, RFX2, RGN, RGS12, RGS3, RGS9, RHBDD1, RHBDD3, RHOF, RIBC2, RIF1, RIMBP2, RIMS3, RIN1, RIOX2, RMI1, RNASE10, RNASE6, RNF17, RNF186, RNF20, RNF32, RNF34, RNF38, RNF4, RNF43, RNH1, RO60, RP1L1, RPGR, RPGRIP1, RRBP1, RRM2B, RRP1B, RRP8, RRP9, RSAD2, RSPH6A, RTL9, RTP1, RTP4, RYR1, SACK1G, SAMD11, SAMD7, SBF1, SCAPER, SCEL, SCML2, SCN11A, SCN3A, SCNN1G, SCPEP1, SCTR, SCUBE1, SCYL3, SDF4, SDK1, SDK2, SEC16A, SEC16B, SEC31B, SECISBP2, SELE, SELP, SEMA4A, SENP5, SEPSECS, SERINC2, SERINC5, SETD2, SETX, SFMBT2, SFSWAP, SFTPB, SFTPD, SGCG, SH3BP2, SH3D19, SH3RF2, SH3TC1, SH3TC2, SHBG, SHCBP1L, SHKBP1, SHPRH, SIGLEC15, SIRT4, SIRT6, SKIL, SLAMF1, SLC12A3, SLC13A3, SLC13A4, SLC14A1, SLC16A14, SLC16A7, SLC1A5, SLC22A14, SLC24A2, SLC25A17, SLC25A33, SLC25A35, SLC25A40, SLC27A4, SLC27A6, SLC28A1, SLC30A4, SLC34A2, SLC36A4, SLC39A5, SLC43A3, SLC44A4, SLC45A4, SLC4A11, SLC4A2, SLC51A, SLC51B, SLC5A8, SLC5A9, SLC68A1, SLC9A3, SLC9B1, SLC9B2, SLF1, SLIT2, SMC1B, SMC4, SMOC2, SMPDL3A, SMPDL3B, SMTNL1, SND1, SNX11, SNX29, SORCS3, SOX9, SPACA3, SPAG16, SPAG17, SPARCL1, SPART, SPATA18, SPATA19, SPATA21, SPATA24, SPDL1, SPDYA, SPG11, SPHKAP, SPMAP1, SPMAP2, SPOCD1, SPRTN, SPTA1, SPTAN1, SS18L1, SSH2, SSH3, STAB2, STAT6, STIL, STK33, STRN3, STXBP3, SUCO, SUN1, SUN2, SWSAP1, SYBU, SYCP2, SYDE1, SYNGR4, SYNJ2, SYTL3, SYTL5, SZT2, TAC3, TACC3, TAF1C, TANC1, TAPBP, TARBP1, TBC1D25, TBC1D8, TBCD, TBL2, TBX10, TBXA2R, TBXAS1, TCOF1, TDRD1, TDRD6, TECPR1, TECPR2, TEDC2, TEKT5, TEKTL1, TELO2, TEP1, TERF2, TET1, TET2, TFAM, TG, THEM4, THEMIS, THPO, THUMPD1, THUMPD2, TICRR, TIMM50, TINF2, TLL2, TLR1, TLR3, TLR6, TM4SF20, TMC5, TMCC2, TMCC3, TMEM123, TMEM126B, TMEM132E, TMEM181, TMEM190, TMEM200A, TMEM26, TMEM38B, TMEM59L, TMEM71, TMEM89, TMPRSS11D, TNC, TNFRSF19, TNFRSF8, TNFSF13B, TNS1, TOP2A, TOP3A, TOPAZ1, TP53TG5, TPMT, TPP1, TRAF6, TRANK1, TRAPPC9, TRH, TRIM21, TRIM26, TRIM42, TRIM45, TRIM46, TRMT44, TRPM4, TSC1, TSHZ2, TSNAXIP1, TSPOAP1, TSPYL2, TTBK1, TTC21A, TTC3, TTF2, TTI1, TTLL4, TUBD1, TUBGCP2, TULP4, TUT7, UBE3C, UBE3D, UBIAD1, UBN1, UBR7, UGGT1, UGGT2, UMPS, UNC79, UPF3A, UQCRC1, URB1, UROS, USF3, USP10, USP35, USP42, USP45, USP6NL, UTP20, VARS2, VASN, VPS13C, VPS35L, VPS53, VSIG10L, VWF, WDFY3, WDR36, WDR55, WDR62, WDR90, WEE2, WFIKKN2, WNK1, WNK3, WWC1, XDH, XKRX, XPA, XRCC2, XRCC3, XRCC4, XYLT1, YBEY, YIPF2, YIPF6, YME1L1, ZBED4, ZBTB4, ZBTB6, ZC2HC1B, ZC3H3, ZC3HAV1, ZFAND4, ZFHX3, ZFP30, ZFP82, ZFPM1, ZFYVE19, ZFYVE28, ZMYM4, ZMYND15, ZMYND19, ZNF142, ZNF180, ZNF185, ZNF23, ZNF275, ZNF318, ZNF326, ZNF366, ZNF407, ZNF445, ZNF446, ZNF467, ZNF473, ZNF518A, ZNF541, ZNF638, ZNF646, ZNF692, ZNF7, ZNF791, ZNF804B, ZNF831, ZNHIT2, ZNHIT3, ZSCAN10, ZSWIM2, ZSWIM3
Column: mmc10.xlsx-Table_S9-Unnamed_6

Paper: PMC8980745 (part 6 of 35)
